Gene lists read by software from the paper's tables and supplementary files (Rummagene). Names were converted to human gene symbols, whatever the organism studied; row order is not kept.

Genes (16): COL1A1 COL1A2 COL5A1 COL5A3 FBN2 FLNC JAG1 KCNH2 KIF1A MIB1 MYH6 NOTCH1 NOTCH3 PKP2 SCN10A SMAD6
Column: nihpp-2024.02.07.24302406v1.nxml-Table_1-Gene

Genes (8): GATA4 GATA5 GATA6 MAT2A MATR3 NKX2-5 ROBO4 TBX20
Column: media-1.docx-0-BAV

Genes (25): ACTA2 ADAMTS10 BGN CBS COL3A1 EFEMP2 FBN1 FLNA FOXE3 LOX MED12 MYH11 MYLK PLOD1 PRKG1 SKI SLC2A10 SMAD2 SMAD3 SMAD4 TGFB2 TGFB3 TGFBR1 TGFBR2 THSD4
Column: media-1.docx-0-HTAD

Genes (27): ABCC9 ACTB ACVR1 ACVR2B ADAM17 ADAMTS10 AKAP13 AKT1 APC ARHGAP31 ARHGEF11 B3GAT3 B3GLCT BBS2 BCL9 BCOR BMP1 BMP4 BMPR1A BMPR2 BRAF CAV1 CCDC91 CDH2 CDK13 CDK4 MKKS
Column: media-1.docx-0-CHD

Genes (25): CFC1 CFL1 CHD7 CITED2 CREBBP CRELD1 CSK CTNNB1 DCHS1 DDX10 DDX3X DHCR7 DLL4 DNAH5 E2F6 EFTUD2 EHMT1 ELN EOGT EP300 EPHA2 ESCO2 ETS1 EVC FGF19
Column: media-1.docx-0-CHD_1

Genes (27): FOXC1 FOXF1 FOXH1 FOXJ1 FOXP1 FUZ G6PC3 GALNT1 GDF1 GJC1 GLRX3 GRB2 HAND1 HAND2 HDAC10 HES1 HEY2 HIC2 HOXA1 HRAS HSP90AB1 IGF1R ITPR3 JARID2 JMJD6 KANSL1 KAT6A
Column: media-1.docx-0-CHD_2

Genes (25): KAT6B KDM6A KDR KIF7 KRAS LATS2 LTBP1 MAML1 MAP2K1 MAP2K2 MAP3K5 MAPK1 MEIS2 MGRN1 MINK1 MKKS MNDA MSX1 NAA15 NCK1 NEK8 NF1 NFATC1 NGFR NIFK
Column: media-1.docx-0-CHD_3

Genes (25): NIPBL NOTCH2 NR1D2 NR2F2 NRAS NSD1 OFD1 PABPC1 PBX1 PCDHGA2 PCSK6 PKD1 PRDM1 PRICKLE1 PRKACB PRKCD PRKCH PTK7 PTPN11 PYGL RAB23 RAC1 RACK1 RAF1 RAI1
Column: media-1.docx-0-CHD_4

Genes (29): RANBP9 RBM10 RBPJ RECQL4 RFX3 RHOA RHOV RIT1 ROCK1 ROCK2 ROR2 RPL5 RPS19 RPS27A SALL1 SHOC2 SLIT3 SMARCA4 SMARCC1 SMURF1 SON SOS1 SRC SSH2 STRA6 SUFU TAB1 TAB2 TBC1D32
Column: media-1.docx-0-CHD_5

Genes (16): TBX1 TBX2 TBX3 TBX5 TFAP2B TP53 UBC UBR1 UBR4 VEGFA YWHAB ZBTB14 ZEB2 ZFPM1 ZFPM2 ZIC3
Column: media-1.docx-0-CHD_6

Genes (15): ACTA2 CELSR1 COL5A1 FBN1 FBN2 FLNA FOXE3 HCN4 MIB1 MYH11 NOTCH1 ROBO4 SMAD4 SMAD6 THSD4
Column: media-1.docx-1-Gene

Genes (16): COL1A1 COL1A2 COL5A3 EVC2 FLNC JAG1 KCNH2 KIF1A MEGF8 MYH6 NOTCH3 PKP2 PTPN13 SCN10A SHANK3 TPTE2
Column: media-1.docx-2-Gene

Genes (20): APC CHD4 DOCK6 FLT4 FOXC2 FOXJ1 FUZ GDF1 HRAS JUP KMT2D LRP1 LRP2 PCSK5 PKD1 PTK7 ROR2 SMARCA4 TBX1 ZEB2
Column: media-1.docx-3-Gene

Genes (21): ADCY7 CACNA1H CHD4 COL1A1 COL1A2 COL5A1 COL5A3 FBN1 FBN2 JAG1 JUP KCNH2 KIF1A MYH6 NOTCH3 PKP2 PTPN13 ROBO4 SCN8A SHANK3 SMAD6
Column: media-1.docx-4-Gene

Paper: PMC10871469
